Paper: PMC13694868
Source: Rummagene, which extracts columns of genes from supplementary tables. Genes are given as human symbols even where the study used another organism, and not in the table's order.

Column: mmc2.xlsx-Sheet3-Unnamed_3
Genes (29): ACTB ACTBL2 ACTC1 ACTG1 ACTR2 ACTR3 AHSA1 ALDOA CORO1C DDX39B EEF1A1 EEF1G EIF4A3 ENO1 EPHX1 GOT1 GOT2 MACROH2A1 NELFE NPM1 NUDC PGD POLR1C RPL3 SSB TMOD3 TUBA1B TUBB4B TUFM

Column: mmc2.xlsx-Sheet3-Unnamed_13
Genes (29): ACTB ACTBL2 ACTC1 ACTR2 AHSA1 ALDOA BORCS6 DDX39B DRG1 EEF1A1 EEF1G EIF3E EIF3G EIF4A3 ENO1 EPHX1 GOT1 GOT2 MACROH2A1 NELFE NUDC PGD RPL3 SEPTIN2 SSB TMOD3 TUBA1B TUBB4B TUFM

Column: mmc2.xlsx-Filtered_Proteins-Gene_names
Genes (800): AADAC AAMP AARSD1 ABHD3 ABI1 ABLIM1 ABRAXAS1 ACAA1 ACAA2 ACAD10 ACADSB ACAT1 ACAT2 ACOT1 ACOT7 ACOT9 ACTB ACTBL2 ACTC1 ACTG1 ACTN4 ACTR1A ACTR1B ACTR2 ACTR3 ACY1 ADA ADH1A ADH1C ADH4 ADK ADRM1 ADSS2 AFP AGAP3 AGK AGMAT AGMO AHCTF1 AHCY AHNAK AHSA1 AHSG AKR1B10 ALDH1A1 ALDH3A1 ALDH3A2 ALDOA ALDOC ALG1 ALG2 ALG6 ALKBH5 ANXA11 ANXA13 ANXA7 AP1M1 AP2M1 AP4M1 APMAP APOH APTX ARFIP1 ARGLU1 ARHGAP1 ARMC6 ARRB2 AS3MT ASGR1 ASGR2 ASPH ATP1B1 ATP1B3 ATP5F1A ATP5F1B ATP6V1C1 ATXN10 ATXN2L AUP1 AURKA AVEN AZGP1 B3GAT3 B4GALT1 BABAM1 BBOX1 BCAT1 BCCIP BCLAF1 BIN1 BLMH BORCS6 BPNT2 BRIX1 BROX BSG BYSL BZW1 BZW2 C17orf75 C1orf35 CALR CALU CAMK1 CAMK2D CAPRIN1 CASP2 CAVIN1 CBX8 CCDC51 CCDC86 CCDC97 CCM2 CCNA2 CCNB1 CCT4 CD2BP2 CD47 CDC123 CDC37 CDC42EP1 CDC42EP4 CDK9 CEP43 CERS2 CES1 CFL1 CHID1 CHORDC1 CKB CLTC CMAS CNOT11 COPS2 COPS3 COPS4 CORO1B CORO1C CPOX CPSF7 CPVL CRLF3 CRTAP CRYZL1 CS CSK CSNK1G1 CSNK2A2 CSTF1 CTBP1 CTH CTSD CTTN CYP20A1 CYP2S1 DAP3 DAZAP1 DBN1 DBT DCAF13 DCD DCPH1 DCTN2 DDC DDI2 DDOST DDRGK1 DDX21 DDX39A DDX39B DEK DFFA DGAT1 DHCR7 DHODH DHRS13 DHX9 DLST DNAJA1 DNAJA2 DNAJA3 DNAJB1 DNAJB11 DNAJB12 DNAJB14 DPF2 DPH1 DPH7 DRG1 DRG2 DSC1 DSG1 DSN1 DUSP9 DYNC1H1 EBNA1BP2 ECI2 EEF1A2 EEF1G EEF2 EGLN1 EIF2B2 EIF2S2 EIF3B EIF3E EIF3F EIF3G EIF3H EIF3M EIF4A1 EIF4A3 EIF4G1 EIPR1 ENO1 ENO2 ENO3 ENOSF1 ENTPD5 EPHX1 ERAL1 ERGIC2 ERGIC3 ERLEC1 ERLIN1 ERLIN2 ESRRA ETF1 ETNK1 FABP5 FADS2 FAH FAM20B FAM50A FASN FBLIM1 FBXO22 FBXO9 FDXR FECH FEN1 FGG FH FKBP8 FLAD1 FLNB FLOT1 FLOT2 FOXA1 FRA10AC1 G6PD GALK1 GALK2 GAPDH GART GAS2L3 GATAD2A GATM GC GCAT GDA GDAP1 GDI2 GLRX3 GLT8D1 GLUL GMDS GMPPB GNA13 GNAS GNS GOT1 GOT2 GPAT3 GPC3 GPN1 GRSF1 GRWD1 GSK3B GSR GTF2H4 GTF2I GTPBP10 GTPBP3 H3C15 H4C1 HADHA HADHB HAO1 HAT1 HDAC3 HDGF HDHD5 HGD HIF1AN HLA-A HLA-C HM13 HMBS HMG20A HMGCS2 HMGN5 HNRNPA2B1 HNRNPA3 HNRNPAB HNRNPC HNRNPD HNRNPDL HNRNPF HNRNPH1 HNRNPK HNRNPM HNRNPU HOMER1 HPD HPDL HPF1 HS1BP3 HS2ST1 HSDL2 HSP90AA1 HSP90AB1 HSPA5 HSPA8 HSPA9 HSPD1 IDH1 IDH2 IGBP1 IKBIP IKBKG ILF2 ILK ILKAP INPP1 INPP5K IQGAP2 IRF2BP2 IRF3 ISG20L2 ITPK1 IVD JUP KCMF1 KHDRBS1 KHSRP KPNB1 KRR1 KRT32 KTI12 KYAT3 KYNU LAMP2 LANCL1 LANCL2 LCP1 LDHA LGALS8 LIPA LMNA LMNB1 LNPK LPCAT3 LPGAT1 LRPAP1 LRPPRC LRRC42 LRRFIP2 LSM14B LUC7L LUC7L2 LYAR M6PR MACROH2A1 MAK16 MAP2 MAP2K1 MAP2K3 MAP2K4 MAP2K7 MAP4 MAPK1 MAPK8IP1 MAPKAPK2 MAPKAPK3 MARCKS MAT1A MAT2A MATR3 MAVS MBD2 MBOAT7 MCAT METAP1 METTL17 MICU1 MKI67 MKRN2 MOCS1 MOCS3 MPI MRI1 MRM3 MRPL37 MRPL38 MRPS27 MRPS31 MRPS5 MRPS9 MSL3 MT-ND5 MTCL1 MTDH MTERF3 MTFR1 MVD MVK MYH4 MYH7 MYH9 NADK NADK2 NANS NAP1L1 NCEH1 NCOA5 NCOR1 NDE1 NDRG2 NDRG3 NDUFS2 NDUFV1 NELFB NELFE NEU1 NFKB2 NHERF1 NHERF2 NME7 NOB1 NOLC1 NONO NPM1 NRCAM NSDHL NSUN5 NT5DC1 NUCB2 NUCKS1 NUCLEOLIN NUDC NUDT19 NUDT21 NUDT5 NUP43 NUP85 NUP93 OAS1 OAT ORC4 ORC5 OSGEPL1 OTULIN OXA1L PA2G4 PAAF1 PABPN1 PAFAH1B1 PAH PAICS PAIP1 PAK1IP1 PALLD PANK1 PANK2 PARD6B PARS2 PARVB PAWR PCBP1 PCBP2 PCID2 PCYT1A PCYT2 PDCD2 PDCD2L PDHA1 PDIA6 PDK3 PEG10 PEX13 PGD PGK1 PHAX PHC2 PHF6 PHYHIPL PIGK PIGR PINX1 PIP4K2A PIP4K2B PIP4K2C PKM PLEKHA2 PLIN2 PLIN3 PM20D2 PMPCB POLD2 POLDIP3 POLR1C POLR1E POMK PON1 PON2 PPIA PPIB PPID PPM1A PPM1B PPME1 PPOX PPP1R8 PPP2R5C PRDX1 PRIM1 PRKACA PRKACB PRKAR1A PRKAR1B PRKAR2A PRKDC PRMT1 PRODH2 PRPF18 PRPF38A PRPF40A PRPSAP1 PRPSAP2 PSMC1 PSMC2 PSMC3 PSMC4 PSMC5 PSMC6 PSMD11 PSMD12 PSMD13 PSMD4 PSMD6 PSPC1 PSRC1 PTBP1 PTBP3 PTDSS1 PTDSS2 PTPA PTPN1 PTPN2 PURA PUS1 QKI QPCTL QTRT1 QTRT2 RABEPK RAD23A RAD9A RAE1 RAN RB1CC1 RBBP4 RBBP7 RBM22 RBM33 RBM39 RBM4 RBMX RBMX2 RCC1 RCC1L RCN1 RFC2 RMND5A RNF14 RNH1 RNPS1 RP9 RPF1 RPL13 RPL15 RPL17 RPL18 RPL18A RPL19 RPL23A RPL27A RPL28 RPL3 RPL4 RPL5 RPL6 RPL7 RPL8 RPN2 RPP40 RPS13 RPS14 RPS16 RPS18 RPS19 RPS20 RPS23 RPS3A RPS8 RRBP1 RRM2B RRP15 RRS1 RSAD1 RTCA RTN4 RUVBL1 RUVBL2 S100A8 S100A9 SAC3D1 SAE1 SCLY SCRN1 SCRN3 SDE2 SELENBP1 SEPHS1 SEPHS2 SEPTIN10 SEPTIN11 SEPTIN2 SEPTIN6 SEPTIN7 SEPTIN9 SERBP1 SERPINA1 SERPINB1 SERPINB6 SERPINB9 SERPINE1 SERPINH1 SF3B2 SF3B4 SFPQ SH3GL1 SH3GLB1 SH3GLB2 SHARPIN SHC1 SHMT1 SHPK SHTN1 SKA3 SKP2 SLC16A1 SLC16A7 SLC25A24 SLC25A3 SLC2A1 SLC33A1 SLC39A14 SLC7A11 SLC7A5 SMAD3 SMAP2 SMARCE1 SMU1 SMYD2 SMYD3 SMYD5 SNAP47 SNRNP200 SNUPN SNX5 SNX6 SNX7 SOAT1 SOD1 SORD SPATS2L SPOUT1 SPP1 SPTAN1 SPTBN1 SPTY2D1 SQOR SRSF5 SRSF6 SSB SSBP1 STATH STBD1 STOML2 STRAP STX18 STX5 SUCLA2 SUCLG2 SUGT1 SURF4 SURF6 SYAP1 SYPL1 TAF7 TAF8 TALDO1 TAPBP TARBP2 TBL2 TCEA3 TES TFG THAP11 TIAL1 TLN1 TM9SF1 TM9SF3 TMEM135 TMEM161A TMEM201 TMEM43 TMLHE TMOD3 TMPO TMPPE TOMM40 TP53 TPI1 TPP1 TRA2B TRABD TRIM14 TRIM21 TRIM28 TRIM31 TRIP13 TRMT10C TRNT1 TRUB1 TSG101 TSLIG3B TTC38 TTC4 TTC5 TTL TUBA1B TUBA1C TUBA4A TUBB TUBB4A TUBB4B TUBE1 TUFM TWF2 TXN TXNDC5 U2AF2 UBA3 UBA5 UBE2Q1 UBE2Z UBR7 UEVLD UFSP2 UGDH UMPS UQCRC1 UQCRC2 UXS1 VASP VMP1 VPS26A VPS26B VRK1 WARS1 WDFY1 WDR12 WDR18 WDR41 WDR55 WDR89 XRCC4 XRCC5 YARS2 YBX1 YJU2 ZCCHC17 ZFYVE19 ZMPSTE24 ZNF512B ZNF787 ZNF830 ZRANB2

Column: mmc2.xlsx-All_Peptides-Gene_Names
Genes (1032): AADAC AAMP AARSD1 ABHD3 ABI1 ABLIM1 ABRAXAS1 ACAA1 ACAA2 ACAD10 ACADSB ACAT1 ACAT2 ACOT1 ACOT7 ACOT9 ACTA1 ACTB ACTBL2 ACTG1 ACTN1 ACTN4 ACTR1A ACTR1B ACTR2 ACTR3 ACTR3B ACY1 ADA ADARB1 ADGRG4 ADH1A ADH1C ADH4 ADK ADRM1 ADSS2 AFP AGAP3 AGFG1 AGK AGMAT AGMO AHCTF1 AHCY AHNAK AHSA1 AHSG AKR1B10 AKR1D1 ALB ALDH1A1 ALDH3A1 ALDH3A2 ALDOA ALDOC ALG1 ALG2 ALG3 ALG6 ALKBH5 ANAPC2 ANKS1A ANXA11 ANXA13 ANXA2 ANXA7 AP1M1 AP2M1 AP3M1 AP4M1 APMAP APOH APTX ARB2A ARFIP1 ARGLU1 ARHGAP1 ARMC6 ARPC1A ARRB2 AS3MT ASGR1 ASGR2 ASPH ATG3 ATP1B1 ATP1B3 ATP2A1 ATP5F1A ATP5F1B ATP5MC3 ATP6V1C1 ATRIP ATXN10 ATXN2L AUP1 AURKA AVEN AZGP1 B3GAT3 B4GALT1 B4GALT7 BABAM1 BAZ2B BBOX1 BCAT1 BCCIP BCLAF1 BIN1 BLMH BORCS6 BPNT2 BRIX1 BROX BRPF1 BSG BYSL BZW1 BZW2 C17orf75 C1orf35 C3 CALR CALU CAMK1 CAMK2D CAPRIN1 CARNMT1 CASP2 CAVIN1 CBX8 CCDC51 CCDC68 CCDC86 CCDC88B CCDC97 CCM2 CCNA2 CCNB1 CCT2 CCT4 CCT6A CD2BP2 CD47 CD63 CD99L2 CDC123 CDC37 CDC42EP1 CDC42EP4 CDK9 CEP43 CERS2 CES1 CFL1 CHID1 CHORDC1 CKB CLTC CLU CMAS CNGB1 CNOT11 CNP CNTLN COPS2 COPS3 COPS4 CORO1B CORO1C CORO6 COXFA4 CPLANE1 CPOX CPSF7 CPVL CREB1 CRLF3 CRTAP CRYZL1 CS CSK CSNK1D CSNK1G1 CSNK1G3 CSNK2A2 CSTF1 CTBP1 CTH CTSD CTTN CUX1 CYLC2 CYP20A1 CYP2S1 DAP3 DAZAP1 DBN1 DBT DCAF13 DCD DCPH1 DCTN2 DCTN4 DDC DDI2 DDOST DDRGK1 DDX21 DDX39A DDX39B DDX43 DEK DEPP1 DFFA DGAT1 DHCR7 DHODH DHRS13 DHX16 DHX9 DLST DNAAF10 DNAJA1 DNAJA2 DNAJA3 DNAJB1 DNAJB11 DNAJB12 DNAJB14 DOLK DPF2 DPH1 DPH7 DRG1 DRG2 DSC1 DSCAM DSG1 DSN1 DUSP9 DYNC1H1 EBNA1BP2 ECI2 ECT2 EEF1A1 EEF1A2 EEF1G EEF2 EFHD1 EGLN1 EIF2B2 EIF2S2 EIF2S3 EIF3A EIF3B EIF3D EIF3E EIF3F EIF3G EIF3H EIF3M EIF4A1 EIF4A2 EIF4A3 EIF4G1 EIPR1 ELL3 ENO1 ENO2 ENO3 ENOSF1 ENTPD5 EPHX1 ERAL1 ERGIC2 ERGIC3 ERI1 ERLEC1 ERLIN1 ERLIN2 ESRRA ETF1 ETNK1 EWSR1 F2RL1 FABP5 FADS2 FAF2 FAH FAM20B FAM50A FASN FBL FBLIM1 FBXO22 FBXO9 FDXR FECH FEN1 FGG FH FKBP4 FKBP7 FKBP8 FLAD1 FLG2 FLNB FLOT1 FLOT2 FN1 FOXA1 FRA10AC1 FUS FXYD5 G6PD GALK1 GALK2 GAPDH GART GAS2L3 GATAD2A GATM GC GCAT GDA GDAP1 GDI2 GLRX3 GLT8D1 GLUL GMDS GMPPA GMPPB GNA13 GNAS GNS GOLGA4 GOT1 GOT2 GPAT3 GPC3 GPN1 GPR107 GPRC5C GRK5 GRN GRSF1 GRWD1 GSK3B GSN GSR GTF2H4 GTF2I GTF3C5 GTPBP10 GTPBP3 H3-3A H3C1 H3C15 H4C1 HADHA HADHB HAO1 HAT1 HBA1 HDAC3 HDC HDGF HDHD5 HEATR1 HGD HIF1AN HLA-A HLA-C HM13 HMBS HMG20A HMGCS2 HMGN5 HNRNPA2B1 HNRNPA3 HNRNPAB HNRNPC HNRNPD HNRNPDL HNRNPF HNRNPH1 HNRNPK HNRNPM HNRNPU HOMER1 HPD HPDL HPF1 HPSE2 HRNR HS1BP3 HS2ST1 HSDL2 HSP90AA1 HSP90AB1 HSPA4L HSPA5 HSPA8 HSPA9 HSPD1 IDH1 IDH2 IDH3G IFRD1 IGBP1 IGF2BP3 IKBIP IKBKG ILF2 ILK ILKAP INO80B INPP1 INPP5K IQGAP2 IQGAP3 IRF2BP2 IRF3 ISG20L2 IST1 ITPK1 IVD JUP KCMF1 KCNS2 KCTD12 KDM2A KHDRBS1 KHSRP KIR2DL2 KPNB1 KRR1 KRT1 KRT10 KRT14 KRT16 KRT17 KRT18 KRT2 KRT31 KRT32 KRT33A KRT33B KRT35 KRT36 KRT5 KRT6A KRT6C KRT75 KRT77 KRT8 KRT82 KRT83 KRT85 KRT9 KTI12 KTN1 KYAT3 KYNU L2HGDH LAMA3 LAMP1 LAMP2 LANCL1 LANCL2 LCP1 LDHA LGALS8 LIPA LMNA LMNB1 LNPK LPCAT3 LPGAT1 LRPAP1 LRPPRC LRRC42 LRRFIP2 LRRK2 LSM14B LTF LUC7L LUC7L2 LYAR M6PR MACROH2A1 MACROH2A2 MAK16 MAP2 MAP2K1 MAP2K3 MAP2K4 MAP2K7 MAP4 MAPK1 MAPK8IP1 MAPKAPK2 MAPKAPK3 MARCKS MAST3 MAT1A MAT2A MATR3 MAVS MBD2 MBNL1 MBOAT7 MCAT MDH2 MDM2 METAP1 METTL17 MICU1 MINDY3 MKI67 MKRN2 MOCS1 MOCS3 MPI MRI1 MRM3 MRPL37 MRPL38 MRPS27 MRPS30 MRPS31 MRPS5 MRPS9 MSL3 MT-ND5 MTCL1 MTDH MTERF3 MTFR1 MTOR MUC16 MUC5AC MVD MVK MYBBP1A MYH1 MYH15 MYH4 MYH7 MYH9 MYL1 NADK NADK2 NANS NAP1L1 NAV3 NCAPG2 NCEH1 NCOA5 NCOR1 NCOR2 NDE1 NDRG2 NDRG3 NDUFS2 NDUFV1 NEB NEFM NEGR1 NELFB NELFE NEMP1 NEU1 NFKB2 NFS1 NHERF1 NHERF2 NME7 NOB1 NOC2L NOLC1 NONO NOP53 NPM1 NR3C2 NRCAM NSDHL NSMCE2 NSUN5 NT5DC1 NUCB2 NUCKS1 NUCLEOLIN NUDC NUDT19 NUDT21 NUDT5 NUP205 NUP43 NUP85 NUP93 NXF2 OAS1 OAT ODR4 OGFOD2 OPHN1 ORC4 ORC5 OSBPL8 OSGEPL1 OTULIN OXA1L PA2G4 PAAF1 PABPN1 PAFAH1B1 PAH PAICS PAIP1 PAK1IP1 PALLD PANK1 PANK2 PARD6B PARS2 PARVB PAWR PCBP1 PCBP2 PCGF6 PCID2 PCMT1 PCYT1A PCYT2 PDCD2 PDCD2L PDHA1 PDIA6 PDK3 PEG10 PERM1 PEX13 PGD PGK1 PHAF1 PHAX PHC2 PHF6 PHYHIPL PIGK PIGR PINX1 PIP4K2A PIP4K2B PIP4K2C PKM PLCL1 PLEKHA2 PLEKHA5 PLIN2 PLIN3 PM20D2 PMPCB POLD2 POLDIP3 POLR1C POLR1E POMK PON1 PON2 POTEF PPIA PPIB PPID PPM1A PPM1B PPME1 PPOX PPP1R8 PPP2R2A PPP2R5C PRDX1 PRIM1 PRKACA PRKACB PRKACG PRKAR1A PRKAR1B PRKAR2A PRKDC PRMT1 PRODH2 PRPF18 PRPF3 PRPF31 PRPF38A PRPF40A PRPSAP1 PRPSAP2 PRR11 PRSS3 PSG9 PSIP1 PSMC1 PSMC2 PSMC3 PSMC4 PSMC5 PSMC6 PSMD11 PSMD12 PSMD13 PSMD4 PSMD6 PSPC1 PSRC1 PTBP1 PTBP3 PTDSS1 PTDSS2 PTPA PTPN1 PTPN2 PURA PUS1 QKI QPCTL QTRT1 QTRT2 RAB3IL1 RABEPK RAD23A RAD51AP2 RAD51C RAD9A RAE1 RAN RB1CC1 RBBP4 RBBP7 RBM20 RBM22 RBM33 RBM39 RBM4 RBM47 RBM4B RBMX RBMX2 RCC1 RCC1L RCCD1 RCN1 RFC2 RING1 RMND5A RNASEH2C RNF14 RNH1 RNPS1 RP9 RPF1 RPL13 RPL14 RPL15 RPL17 RPL18 RPL18A RPL19 RPL23A RPL26 RPL27A RPL28 RPL29 RPL3 RPL4 RPL5 RPL6 RPL7 RPL8 RPN2 RPP40 RPRD1A RPS10 RPS13 RPS14 RPS16 RPS18 RPS19 RPS2 RPS20 RPS23 RPS3A RPS4X RPS8 RRBP1 RRM2B RRP1 RRP15 RRS1 RSAD1 RTCA RTN4 RUVBL1 RUVBL2 S100A7 S100A8 S100A9 SAC3D1 SAE1 SAFB2 SARS1 SBSN SCLY SCRN1 SCRN3 SDE2 SEC61A1 SEC62 SELENBP1 SEPHS1 SEPHS2 SEPTIN10 SEPTIN11 SEPTIN2 SEPTIN6 SEPTIN7 SEPTIN9 SERBP1 SERPINA1 SERPINB1 SERPINB3 SERPINB6 SERPINB9 SERPINE1 SERPINH1 SET SF3A3 SF3B2 SF3B4 SFN SFPQ SH3GL1 SH3GLB1 SH3GLB2 SH3RF2 SHARPIN SHC1 SHMT1 SHPK SHROOM3 SHTN1 SIRT6 SKA3 SKIC3 SKP2 SLC16A1 SLC16A7 SLC25A1 SLC25A24 SLC25A3 SLC2A1 SLC33A1 SLC39A14 SLC66A2 SLC7A11 SLC7A5 SMAD3 SMAP2 SMARCE1 SMU1 SMYD2 SMYD3 SMYD5 SNAP47 SNRNP200 SNUPN SNX21 SNX4 SNX5 SNX6 SNX7 SNX8 SOAT1 SOD1 SORD SPATS2L SPECC1L SPESP1 SPOUT1 SPP1 SPTAN1 SPTBN1 SPTY2D1 SQOR SRSF5 SRSF6 SSB SSBP1 STAT3 STATH STBD1 STK17A STOML2 STPG2 STRAP STX18 STX5 STYXL1 SUCLA2 SUCLG2 SUGT1 SURF4 SURF6 SVIL SYAP1 SYPL1 TAF7 TAF8 TALDO1 TAPBP TARBP2 TBL1XR1 TBL2 TCEA3 TENM1 TEPSIN TES TEX2 TFG THAP11 TIAL1 TLN1 TM9SF1 TM9SF3 TMEM135 TMEM161A TMEM201 TMEM43 TMLHE TMOD3 TMPO TMPPE TOMM20 TOMM40 TP53 TPI1 TPP1 TRA2A TRA2B TRABD TRIM14 TRIM21 TRIM28 TRIM31 TRIP13 TRMT10C TRNT1 TRUB1 TSG101 TSGA10 TSLIG3B TTC38 TTC4 TTC5 TTL TUBA1B TUBA1C TUBA4A TUBAL3 TUBB TUBB2A TUBB4A TUBB4B TUBB6 TUBB8 TUBE1 TUBG1 TUFM TWF2 TXN TXNDC5 U2AF2 UBA3 UBA5 UBAP2L UBE2Q1 UBE2Z UBR7 UBTF UBXN1 UEVLD UFSP2 UGDH UMPS UQCRC1 UQCRC2 USH2A UXS1 VASP VIM VMP1 VPS26A VPS26B VRK1 WARS1 WDFY1 WDR12 WDR18 WDR41 WDR55 WDR89 XRCC4 XRCC5 YARS2 YBX1 YBX2 YIPF2 YJU2 ZC3HAV1 ZCCHC17 ZFYVE19 ZMPSTE24 ZMYM3 ZNF512B ZNF787 ZNF830 ZRANB2

Column: mmc2.xlsx-All_Proteins-Gene_names
Genes (1002): AADAC AAMP AARSD1 ABHD3 ABI1 ABLIM1 ABRAXAS1 ACAA1 ACAA2 ACAD10 ACADSB ACAT1 ACAT2 ACOT1 ACOT7 ACOT9 ACTA1 ACTB ACTBL2 ACTC1 ACTG1 ACTN4 ACTR1A ACTR1B ACTR2 ACTR3 ACTR3B ACY1 ADA ADARB1 ADGRG4 ADH1A ADH1C ADH4 ADK ADRM1 ADSS2 AFP AGAP3 AGFG1 AGK AGMAT AGMO AHCTF1 AHCY AHNAK AHSA1 AHSG AKR1B10 AKR1D1 ALDH1A1 ALDH3A1 ALDH3A2 ALDOA ALDOC ALG1 ALG2 ALG3 ALG6 ALKBH5 ANAPC2 ANKS1A ANXA11 ANXA13 ANXA7 AP1M1 AP2M1 AP4M1 APMAP APOH APTX ARB2A ARFIP1 ARGLU1 ARHGAP1 ARMC6 ARPC1A ARRB2 AS3MT ASGR1 ASGR2 ASPH ATG3 ATP1B1 ATP1B3 ATP2A1 ATP5F1A ATP5F1B ATP5MC3 ATP6V1C1 ATRIP ATXN10 ATXN2L AUP1 AURKA AVEN AZGP1 B3GAT3 B4GALT1 B4GALT7 BABAM1 BAZ2B BBOX1 BCAT1 BCCIP BCLAF1 BIN1 BLMH BORCS6 BPNT2 BRIX1 BROX BRPF1 BSG BYSL BZW1 BZW2 C17orf75 C1orf35 CALR CALU CAMK1 CAMK2D CAPRIN1 CARNMT1 CASP2 CAVIN1 CBX8 CCDC51 CCDC68 CCDC86 CCDC88B CCDC97 CCM2 CCNA2 CCNB1 CCT2 CCT4 CCT6A CD2BP2 CD47 CD63 CD99L2 CDC123 CDC37 CDC42EP1 CDC42EP4 CDK9 CEP43 CERS2 CES1 CFL1 CHID1 CHORDC1 CKB CLTC CLU CMAS CNGB1 CNOT11 CNP CNTLN COPS2 COPS3 COPS4 CORO1B CORO1C CORO6 COXFA4 CPLANE1 CPOX CPSF7 CPVL CRLF3 CRTAP CRYZL1 CS CSK CSNK1G1 CSNK2A2 CSTF1 CTBP1 CTH CTSD CTTN CUX1 CYLC2 CYP20A1 CYP2S1 DAP3 DAZAP1 DBN1 DBT DCAF13 DCD DCPH1 DCTN2 DCTN4 DDC DDI2 DDOST DDRGK1 DDX21 DDX39A DDX39B DDX43 DEK DEPP1 DFFA DGAT1 DHCR7 DHODH DHRS13 DHX16 DHX9 DLST DNAAF10 DNAJA1 DNAJA2 DNAJA3 DNAJB1 DNAJB11 DNAJB12 DNAJB14 DOLK DPF2 DPH1 DPH7 DRG1 DRG2 DSC1 DSCAM DSG1 DSN1 DUSP9 DYNC1H1 EBNA1BP2 ECI2 ECT2 EEF1A2 EEF1G EEF2 EFHD1 EGLN1 EIF2B2 EIF2S2 EIF3A EIF3B EIF3D EIF3E EIF3F EIF3G EIF3H EIF3M EIF4A1 EIF4A2 EIF4A3 EIF4G1 EIPR1 ELL3 ENO1 ENO2 ENO3 ENOSF1 ENTPD5 EPHX1 ERAL1 ERGIC2 ERGIC3 ERI1 ERLEC1 ERLIN1 ERLIN2 ESRRA ETF1 ETNK1 EWSR1 F2RL1 FABP5 FADS2 FAF2 FAH FAM20B FAM50A FASN FBL FBLIM1 FBXO22 FBXO9 FDXR FECH FEN1 FGG FH FKBP4 FKBP7 FKBP8 FLAD1 FLG2 FLNB FLOT1 FLOT2 FN1 FOXA1 FRA10AC1 FXYD5 G6PD GALK1 GALK2 GAPDH GART GAS2L3 GATAD2A GATM GC GCAT GDA GDAP1 GDI2 GLRX3 GLT8D1 GLUL GMDS GMPPA GMPPB GNA13 GNAS GNS GOT1 GOT2 GPAT3 GPC3 GPN1 GPR107 GPRC5C GRK5 GRN GRSF1 GRWD1 GSK3B GSN GSR GTF2H4 GTF2I GTF3C5 GTPBP10 GTPBP3 H3-3A H3C15 H4C1 HADHA HADHB HAO1 HAT1 HDAC3 HDC HDGF HDHD5 HEATR1 HGD HIF1AN HLA-A HLA-C HM13 HMBS HMG20A HMGCS2 HMGN5 HNRNPA2B1 HNRNPA3 HNRNPAB HNRNPC HNRNPD HNRNPDL HNRNPF HNRNPH1 HNRNPK HNRNPM HNRNPU HOMER1 HPD HPDL HPF1 HPSE2 HRNR HS1BP3 HS2ST1 HSDL2 HSP90AA1 HSP90AB1 HSPA4L HSPA5 HSPA8 HSPA9 HSPD1 IDH1 IDH2 IDH3G IFRD1 IGBP1 IKBIP IKBKG ILF2 ILK ILKAP INO80B INPP1 INPP5K IQGAP2 IQGAP3 IRF2BP2 IRF3 ISG20L2 IST1 ITPK1 IVD JUP KCMF1 KCNS2 KCTD12 KDM2A KHDRBS1 KHSRP KIR2DL2 KPNB1 KRR1 KRT1 KRT10 KRT14 KRT16 KRT17 KRT18 KRT2 KRT31 KRT32 KRT33A KRT33B KRT35 KRT36 KRT5 KRT6A KRT6C KRT75 KRT77 KRT8 KRT82 KRT85 KRT9 KTI12 KTN1 KYAT3 KYNU L2HGDH LAMA3 LAMP1 LAMP2 LANCL1 LANCL2 LCP1 LDHA LGALS8 LIPA LMNA LMNB1 LNPK LPCAT3 LPGAT1 LRPAP1 LRPPRC LRRC42 LRRFIP2 LRRK2 LSM14B LTF LUC7L LUC7L2 LYAR M6PR MACROH2A1 MACROH2A2 MAK16 MAP2 MAP2K1 MAP2K3 MAP2K4 MAP2K7 MAP4 MAPK1 MAPK8IP1 MAPKAPK2 MAPKAPK3 MARCKS MAST3 MAT1A MAT2A MATR3 MAVS MBD2 MBOAT7 MCAT MDH2 MDM2 METAP1 METTL17 MICU1 MINDY3 MKI67 MKRN2 MOCS1 MOCS3 MPI MRI1 MRM3 MRPL37 MRPL38 MRPS27 MRPS30 MRPS31 MRPS5 MRPS9 MSL3 MT-ND5 MTCL1 MTDH MTERF3 MTFR1 MTOR MUC16 MUC5AC MVD MVK MYBBP1A MYH15 MYH4 MYH7 MYH9 MYL1 NADK NADK2 NANS NAP1L1 NAV3 NCAPG2 NCEH1 NCOA5 NCOR1 NCOR2 NDE1 NDRG2 NDRG3 NDUFS2 NDUFV1 NEB NEFM NEGR1 NELFB NELFE NEMP1 NEU1 NFKB2 NFS1 NHERF1 NHERF2 NME7 NOB1 NOC2L NOLC1 NONO NOP53 NPM1 NR3C2 NRCAM NSDHL NSMCE2 NSUN5 NT5DC1 NUCB2 NUCKS1 NUCLEOLIN NUDC NUDT19 NUDT21 NUDT5 NUP205 NUP43 NUP85 NUP93 NXF2 OAS1 OAT ODR4 OGFOD2 OPHN1 ORC4 ORC5 OSBPL8 OSGEPL1 OTULIN OXA1L PA2G4 PAAF1 PABPN1 PAFAH1B1 PAH PAICS PAIP1 PAK1IP1 PALLD PANK1 PANK2 PARD6B PARS2 PARVB PAWR PCBP1 PCBP2 PCGF6 PCID2 PCMT1 PCYT1A PCYT2 PDCD2 PDCD2L PDHA1 PDIA6 PDK3 PEG10 PERM1 PEX13 PGD PGK1 PHAF1 PHAX PHC2 PHF6 PHYHIPL PIGK PIGR PINX1 PIP4K2A PIP4K2B PIP4K2C PKM PLCL1 PLEKHA2 PLEKHA5 PLIN2 PLIN3 PM20D2 PMPCB POLD2 POLDIP3 POLR1C POLR1E POMK PON1 PON2 POTEE POTEF PPIA PPIB PPID PPM1A PPM1B PPME1 PPOX PPP1R8 PPP2R5C PRDX1 PRIM1 PRKACA PRKACB PRKACG PRKAR1A PRKAR1B PRKAR2A PRKDC PRMT1 PRODH2 PRPF18 PRPF3 PRPF31 PRPF38A PRPF40A PRPSAP1 PRPSAP2 PRR11 PRSS3 PSG9 PSIP1 PSMC1 PSMC2 PSMC3 PSMC4 PSMC5 PSMC6 PSMD11 PSMD12 PSMD13 PSMD4 PSMD6 PSPC1 PSRC1 PTBP1 PTBP3 PTDSS1 PTDSS2 PTPA PTPN1 PTPN2 PURA PUS1 QKI QPCTL QTRT1 QTRT2 RAB3IL1 RABEPK RAD23A RAD51AP2 RAD51C RAD9A RAE1 RAN RB1CC1 RBBP4 RBBP7 RBM20 RBM22 RBM33 RBM39 RBM4 RBM47 RBM4B RBMX RBMX2 RCC1 RCC1L RCCD1 RCN1 RFC2 RMND5A RNASEH2C RNF14 RNH1 RNPS1 RP9 RPF1 RPL13 RPL14 RPL15 RPL17 RPL18 RPL18A RPL19 RPL23A RPL27A RPL28 RPL29 RPL3 RPL4 RPL5 RPL6 RPL7 RPL8 RPN2 RPP40 RPRD1A RPS13 RPS14 RPS16 RPS18 RPS19 RPS2 RPS20 RPS23 RPS3A RPS8 RRBP1 RRM2B RRP1 RRP15 RRS1 RSAD1 RTCA RTN4 RUVBL1 RUVBL2 S100A8 S100A9 SAC3D1 SAE1 SARS1 SBSN SCLY SCRN1 SCRN3 SDE2 SEC62 SELENBP1 SEPHS1 SEPHS2 SEPTIN10 SEPTIN11 SEPTIN2 SEPTIN6 SEPTIN7 SEPTIN9 SERBP1 SERPINA1 SERPINB1 SERPINB6 SERPINB9 SERPINE1 SERPINH1 SF3A3 SF3B2 SF3B4 SFPQ SH3GL1 SH3GLB1 SH3GLB2 SH3RF2 SHARPIN SHC1 SHMT1 SHPK SHROOM3 SHTN1 SIRT6 SKA3 SKIC3 SKP2 SLC16A1 SLC16A7 SLC25A1 SLC25A24 SLC25A3 SLC2A1 SLC33A1 SLC39A14 SLC66A2 SLC7A11 SLC7A5 SMAD3 SMAP2 SMARCE1 SMU1 SMYD2 SMYD3 SMYD5 SNAP47 SNRNP200 SNUPN SNX21 SNX4 SNX5 SNX6 SNX7 SNX8 SOAT1 SOD1 SORD SPATS2L SPECC1L SPESP1 SPOUT1 SPP1 SPTAN1 SPTBN1 SPTY2D1 SQOR SRSF5 SRSF6 SSB SSBP1 STAT3 STATH STBD1 STK17A STOML2 STPG2 STRAP STX18 STX5 STYXL1 SUCLA2 SUCLG2 SUGT1 SURF4 SURF6 SVIL SYAP1 SYPL1 TAF7 TAF8 TALDO1 TAPBP TARBP2 TBL2 TCEA3 TENM1 TEPSIN TES TEX2 TFG THAP11 TIAL1 TLN1 TM9SF1 TM9SF3 TMEM135 TMEM161A TMEM201 TMEM43 TMLHE TMOD3 TMPO TMPPE TOMM20 TOMM40 TP53 TPI1 TPP1 TRA2A TRA2B TRABD TRIM14 TRIM21 TRIM28 TRIM31 TRIP13 TRMT10C TRNT1 TRUB1 TSG101 TSGA10 TSLIG3B TTC38 TTC4 TTC5 TTL TUBA1B TUBA1C TUBA4A TUBAL3 TUBB TUBB3 TUBB4A TUBB4B TUBB6 TUBB8 TUBE1 TUFM TWF2 TXN TXNDC5 U2AF2 UBA3 UBA5 UBAP2L UBE2Q1 UBE2Z UBR7 UBTF UBXN1 UEVLD UFSP2 UGDH UMPS UQCRC1 UQCRC2 USH2A UXS1 VASP VMP1 VPS26A VPS26B VRK1 WARS1 WDFY1 WDR12 WDR18 WDR41 WDR55 WDR89 XRCC4 XRCC5 YARS2 YBX1 YBX2 YIPF2 YJU2 ZC3HAV1 ZCCHC17 ZFYVE19 ZMPSTE24 ZMYM3 ZNF512B ZNF787 ZNF830 ZRANB2
